Paper: PMC10624609
Gene lists read by software from the paper's tables and supplementary files (Rummagene). Names were converted to human gene symbols, whatever the organism studied; row order is not kept.

Column: 41375_2023_2021_MOESM10_ESM.xlsx-Table_S5-Unnamed_1
Caption: in 3B includes DDX/DHX genes affected by at least one variant. See Supplementary Table **5**  Supplementary Table 5
Genes (34): DDX1, DDX55, DHX8, INTS6, DHX36, DHX37, DHX29, DDX54, DDX28, DDX56, DDX10, DDX3Y, DDX20, DDX23, DDX41, DHX35, EIF4A1, DDX25, DHX38, DDX51, DHX57, DDX19B, DDX52, DDX49, DHX16, DDX59, DDX50, RIGI, DDX47, DDX11, DHX9, PMFBP1, DDX42, DHX34

Column: 41375_2023_2021_MOESM10_ESM.xlsx-Table_S5-Unnamed_3
Caption: in 3B includes DDX/DHX genes affected by at least one variant. See Supplementary Table **5**  Supplementary Table 5
Genes (33): DHX38, DHX35, DHX9, DHX34, DDX49, DDX54, DDX59, DDX19B, PMFBP1, DDX25, DDX3Y, DDX20, DHX8, DDX41, DDX47, DHX16, DDX42, RIGI, DHX57, DDX10, DDX1, DDX51, DDX56, DDX50, INTS6, DDX23, DDX11, DDX55, DHX36, DDX28, DHX37, DHX29, EIF4A1

Column: 41375_2023_2021_MOESM7_ESM.xlsx-Table_S2-Unnamed_5
Caption: We conducted exome sequencing (ES) on **2**  Supplementary Table 2
Genes (12): TMEM267, NWD1, DHX40, GJB3, PTPRN, CSMD1, BUD23, TDG, ITCH, MFF, FER1L6, VWF

Column: 41375_2023_2021_MOESM11_ESM.xlsx-Table_S6-Unnamed_2
Caption: somatic DHX40 variants listed in 3C include p.S210*, VAF 7% (AML_3 with recurrent AML); p.Y4**6**  Supplementary Table 6
Genes (56): DDX19B, DDX43, DHX34, DDX47, DDX10, DHX38, DDX3Y, DDX59, DHX37, DDX20, DHX36, DHX32, DDX55, DDX23, DHX35, DDX42, INTS6, DDX1, DHX15, DHX40, DDX6, DHX16, EIF4A3, DDX46, INTS6L, DDX21, DDX39A, DDX52, DDX3X, DDX60, DDX25, DDX5, DHX30, DDX31, RIGI, DHX9, DHX33, DDX39B, DDX49, EIF4A1, DDX19A, DDX41, DDX4, DDX17, DHX57, DDX54, DDX18, DDX27, DDX24, EIF4A2, DHX29, DDX53, DDX56, DDX28, DDX50, DDX51
